Paper: PMC6988365
Source: Rummagene, which extracts columns of genes from supplementary tables. Genes are given as human symbols even where the study used another organism, and not in the table's order.

Column: 12920_2020_664_MOESM1_ESM.xlsx-Suppl_Table_2_CVD_transcripts-Unnamed_3
Caption: genes known to be associated with congenital heart disease, cardiomyopathy, and other cardiovascular diseases [**1**]  Additional file 1: Table S1. Coordinates of all Consensus Coding Sequence (CCDS) transcripts in the hg19 genome build. Table S2. Coordinates of all cardiovascular disease (CVD) gene transcripts in the hg19 genome build. Table S3. Concordance of SNVs and CNVs between saliva and blood whole genomes. Table S4. Comparison of SNVs genome-wide in each paired blood and saliva genome. Table S5. Comparison of SNVs within CCDS transcripts in each paired blood and saliva genome. Table S6. Comparison of SNVs within CVD gene transcripts in each paired blood and saliva genome. Table S7. Comparison of rare SNVs genome-wide in each paired blood and saliva genome. Table S8. Comparison of rare SNVs within CCDS transcripts in each paired blood and saliva genome. Table S9. Comparison of rare SNVs within CVD gene transcripts in each paired blood and saliva genome. Table S10. Comparison of all CNVs genome-wide, within CCDS transcripts, and within CVD gene transcripts
Genes (816): FBN2, MDM4, NOS1AP, SMAD2, SHOC2, CRKL, ZFPM2, KDM6A, RBM20, FBLN2, JUP, SMC3, TFAP2B, HIRA, CFL2, KCNE3, STK4, COL2A1, ISL1, TRIM32, BRAP, INPP5D, WDR35, FHL2, KCNN2, HIC2, SMS, CEP290, FGF10, DNAI1, YARS2, RUNX1, AARS2, XK, RPS26, KCNE5, COLQ, COX7B, BMPR1A, GNB1L, MED15, CACNA1C, MED12, TCF21, TGFB3, ACAD10, FIG4, CAV3, NODAL, MLYCD, CHD1L, PPARGC1B, ALPK3, HCN2, KCNK3, CFAP53, DAW1, MGP, GDNF, MGME1, FBN1, AKT1, MYOCD, DDX11, DHCR7, ACADVL, GPC3, MVK, ATIC, MYOM1, NDUFV2, ADRB2, PEX1, RELA, ELAC2, EDN2, KCNJ5, PRRX1, ACVR2B, FLNA, MMP3, NOS3, AKAP9, BBS10, MRPS22, CEP57, PLOD1, EMD, GNAI2, CFAP298, CD96, PLEC, EHMT1, TPM1, FOXRED1, FBXO32, CRIPTO, RNF34, HNF1A, TNFSF11, KMT2A, PRKAB2, FLT1, DNAH5, MICA, SNTA1, DYNC2I1, ODAD3, TBC1D32, CC2D2A, SNX17, MAP2K1, SOX7, GTF2IRD1, DAO, RPP30, ALMS1, NOTCH1, ILK, DMD, TMEM67, STAMBP, MYOZ2, ANK2, NIPBL, CHD4, DDX39B, SCO2, KCNH2, SCARB1, ZEB2, RASA1, RSPH4A, SMYD1, BBS9, ACAN, PDX1, DNAH8, CSRP3, RAB23, AR, CDH19, GATA4, TSC2, SMARCA4, RRAS, NEBL, POLG, MYL2, MYO1H, TGFB2, CNBP, NKX2-5, LOC102724197, RSPH1, LARGE1, LDB3, IFT81, APC, NSUN2, FKTN, SCO1, NRP1, FUZ, OTX2, LIMS1, ATP2A2, RET, PRKAR1A, SLN, ANKRD11, DLL1, TCOF1, ADNP, ESR2, TOP3B, RPS10, HRAS, RPS24, COX15, SPECC1L, PKD1L1, GALNT9, AGTR2, GLA, FGF8, NFKB1, TFAP2A, COXFA4, DNAAF2, MRPL3, ROCK2, ALG10, PSEN2, ARVCF, TRPM7, TRAFD1, SCN10A, CCN6, KMT2D, PTK2, CRP, BBS2, FOXD4, ADAM15, EFEMP2, MEGF8, MYH8, CBL, CLDN5, BTD, GP1BB, LRP2, EOGT, RPS19, ZNF74, LAMA4, EVC, ETFB, IL17RA, NR2F2, RETN, PPARG, ADORA2A, SH3PXD2B, RBM10, ARID1B, CAPN3, ANG, DRC1, ACADS, BMP10, MKKS, LDLR, ABCD3, SLC22A5, FMO5, CYP11B2, DBH, SGCE, RANGRF, DOLK, PLA2G1B, BBS1, ACTC1, KDR, TBX6, FSTL4, KLHL40, JAG1, COMT, PNPLA2, PCDH15, PSEN1, TSPO, CASQ2, DOCK6, SHH, SMAD6, EVC2, FLNC, CPLANE1, ESCO2, IFT172, KCND3, LMNA, RPS17, HECTD1, MYH11, AKT2, SLC6A6, KCNE1, NSDHL, FKRP, SEMA3A, PIK3C2A, MTM1, NME8, ACE, JPH2, SEMA3E, CIROZ, MYPN, ADRB1, PIGL, HSPA1L, KCNA5, LOX, CDKN1C, RIT1, CALM2, ODAD1, CTNNA3, TBX5, TUBA8, KIT, ZBTB14, FOXC2, ACTA1, SLC25A20, TNR, GNE, TBX2, CAVIN4, HAND1, DGCR2, PPTC7, SH3BP5, GTF2I, HSPB8, PEX11B, RAF1, ODAD2, DNAJC19, SNX8, BBS7, ELN, DPP6, SNRPD3, ECE2, CXCR4, FOXL2, PTEN, CTNNB1, MYOT, MEF2C, FTO, NEK1, MTO1, CRK, SEPTIN5, RTN4R, VCL, MRPL40, PRKACA, SLMAP, CACNA2D1, ACE2, KIF7, DNAAF11, FABP3, B3GAT3, HNF4A, PRICKLE1, KANSL1, HNF1B, DNAAF1, POMGNT1, ARFGEF2, SGCA, MYH6, GLI3, PRDM1, RPGR, DYNLL1, DNAJB6, TBX20, RANBP1, ARHGEF4, NOS1, FHL1, CCNO, TXNRD2, ARHGAP31, BIN1, BBS4, ABCC9, PSKH1, NOTCH3, ARHGAP24, JAZF1, TNNT1, GNA11, SOX9, ASXL1, SF3B4, SOS2, DYNC2H1, HCN4, EP300, RAD21, ZDHHC8, MED13L, COL1A2, GPR183, TMEM70, AGK, PLA2G7, MSX1, LBR, SHOX2, IFT140, G6PC3, ANO5, CRELD1, SCN3B, GLI2, GATAD1, NPPA, RYR2, CHRM2, CRPPA, TRPM4, GATA6, NDUFS4, SMC1A, RPL35A, BCOR, ATRX, AP1B1, TNFRSF1A, SPAG1, CDH2, KCTD10, RSPH9, POMT1, RPS7, HADHA, FOXP1, DRC2, MMP21, NDUFA10, MYLK, HIF1A, THRB, ITGB3, MID1, MYH7, MIF, MAPK1, DNAI2, CCDC40, SH2B3, NEXN, GUSB, NDST1, SOD2, IFT80, ADA2, FOXC1, PLXND1, HLA-DPB1, SOS1, FN1, ALDH2, WNT11, TFB1M, UBR1, VDR, MBNL2, CITED2, TGFB1, GFM1, CHKB, DNAAF3, LTBP1, LZTR1, ROBO1, CREBBP, SNAP29, ETFDH, AGL, SLC6A4, TTC8, GSN, MYLK2, DES, DCTN5, ACVRL1, GBE1, SGCB, NKX2-6, SYNE1, EFTUD2, PTPN1, KCNQ1, NFKBIL1, CAVIN1, DGCR6, MICB, PRODH, NUP155, SLC25A3, INVS, DSC2, CHL1, NPHP3, PKD1, ATP6V1E1, SGCD, SMAD3, HCCS, CEP41, PTK2B, MKS1, PTPN11, GJA1, CAV1, FGFR1, BCL9, RYR1, FOXH1, ADRA1B, UBE3B, TGFBR1, ANKRD13A, PTK7, MYH9, OBSCN, KCNB2, ALG10B, TRIM63, CTBP1, HOXA1, RBM19, CUX2, NEB, WNK3, GJA5, RAI1, KCNA3, CYP19A1, MCTP2, SGCG, PKD2, TGFBR2, DNM2, CCDC39, SALL1, GMPPB, POLE, KCNJ8, STAT3, FKBP6, ESS2, CFC1, SLC25A1, LEFTY2, UNC119B, HDAC4, BICC1, CAMTA2, DSG2, SLC25A4, MYH10, CALM1, GAA, HECTD4, CEP152, PITX2, DOT1L, RASA2, FGFR2, RBM8A, HTR2A, STK24, CPT1A, SETBP1, CASP1, ADAM10, DNAH9, IDS, PLAT, TBX3, B3GALT6, PPARGC1A, VPS13A, TAB1, PCSK5, TBX1, LAMA5, SLC3A1, SMARCB1, ACVR1, DRC4, MYBPC3, GGT1, IRS1, ABCA1, IGF1R, SCN1B, DTNA, SMAD4, SELENON, PDLIM3, TNNC1, TPM2, VCP, MTHFR, BRAF, KCNN3, UPB1, LAMP2, TRPV4, UBE2L3, SCNN1G, LMX1B, SMCHD1, COL5A1, MFAP4, SPRED1, TNNT2, CNTRL, NDUFAF1, EGFR, PLEKHM2, CLTCL1, PHGDH, ACP6, CHRM3, EDIL3, ARL13B, TEK, HFE, GLTP, SCARF2, TPM3, VPS33A, NPHP4, ENG, KLF10, TCAP, IFT122, TNNI1, STRA6, ITGB1BP2, CHD7, BCR, NOTCH2, FREM2, ITGA10, LRP1, GPC6, NRAS, CCN1, TTC21B, KCNE4, RARB, THBS4, SOX2, PLXNA2, FGD5, CECR2, COL3A1, GYS1, EDNRA, TNNI3, CDC45, ANKS6, ACTA2, NF1, NAT8, TRDN, FHOD3, PEPD, NSD1, SCN5A, SCN2B, CYP11B1, PQBP1, SMARCE1, PDGFRB, KALRN, MESP1, HRC, ZIC3, POMT2, CMA1, GPD1L, TFAM, OASL, TAOK3, HACL1, TTR, WDR19, F2R, CPT2, NDUFA2, BMP4, IRX4, RPL5, PRDM16, ETFA, DMPK, CHST3, RPGRIP1L, TTN, LTBP4, A2ML1, ADRA2C, NCOR2, SYNM, ALDH1A2, IRX5, RB1, SKI, FBXL4, CACNB2, ARID1A, COL1A1, CACNA1D, SLC2A10, GALNT11, DNAL1, ESR1, TAB2, NAA25, HJV, CXADR, MYO6, LAMA2, AGT, GDF1, MYL3, TLL1, SCN4B, HSPG2, EYA4, CTF1, CD36, CALM3, NDUFS8, TMPO, BMPR2, CRYAB, VEGFA, SDSL, GYG1, MAP2K2, SRI, PCSK9, RPL11, ZFHX3, PEX13, ROR2, AKAP10, PKP2, DGCR8, TSC1, HADHB, CTC1, BAZ1B, DSP, FOXJ1, DAG1, GLB1, COL5A2, NPPB, DGCR6L, CALR3, KRAS, SALL4, ZIC2, ATXN2, LBH, SUFU, ADAMTS10, ZMYND10, GATA5, TMEM43, AP2B1, HEY2, PRKAG2, NEK8, PEX26, IFT74, TWIST1, MEIS2, MICAL3, TSFM, CDX2, SDHA, PDGFRA, PUS1, FGFR3, FXN, HAND2, AGTR1, DNAH11, MTRFR, MEF2A, APOB, ACTB, GSC2, APOA1, ACTN2, DVL1, DNAAF4, BMP2, BAG3, NAA10, KCNE2, ARHGEF10, ADAMTS6, PDE2A, DYSF, ACAD9, SCNN1B, RPL6, DNAAF19, BBS5, PPP3CA, MPO, AP3B1, ARL6, ANKRD1, BBS12, CABIN1, COA5, USP18, KCNJ2, OFD1, ECE1, KAT6B, STK11, LRP6
